Gene lists read by software from the paper's tables and supplementary files (Rummagene). Names were converted to human gene symbols, whatever the organism studied; row order is not kept.

Genes (58): AKT3, AKT1S1, ANK3, ALB, ACTB, AP1M1, ACTR3B, AKT2, ALPL, ABR, ABL1, AP1S1, ABL2, TLE5, AKT1, ACLY, ALPI, ALK, ACTC1, ACAP3, AP1M2, ABCB6, ANK1, AP1AR, ANXA7, ANKRD28, ACTG2, AP1S2, AP1B1, AMFR, ACTR2, AMBRA1, ACTA1, AP2A2, ANKK1, ADIPOQ, AP2A1, ALPG, AGTR1, AP1G2, ANKRD44, ACTG1, ACTA2, AGFG1, ACBD5, ACTR3, AGER, ACP2, ALPP, AGTR2, AP1G1, ABHD5, AGT, ACSL1, ACAP2, ANK2, AFG3L2, AP1S3
Column: txd-11-e1829-s001.pdf-0-Unnamed_0

Genes (57): ATG4A, ARHGEF4, AP3M2, ARNT, ATF6, ATG16L2, BMAL2, AP4E1, ARF6, ATG7, ARL2, ATM, ATG3, ARSB, ARNT2, ATIC, ATG9A, AXL, AP2S1, BAG1, ARAF, ATG16L1, AP3M1, ATF4, APAF1, ARFGEF1, ARHGEF17, BMAL1, ATG2A, ATG10, AURKA, AP4M1, BAD, ARHGAP10, ATG4B, ARHGEF9, ATG2B, APOL6, ATG4D, ATG5, ATP13A2, ARHGAP42, ATG9B, ARHGAP26, ATR, APOL1, ATG101, ARSA, AP4B1, ARFGEF2, ATG12, ATG13, ATG14, AP3D1, ATG4C, APP, AP2M1
Column: txd-11-e1829-s001.pdf-1-AP2B1

Genes (57): BBC3, BECN2, CAPN3, CAMK1D, CAPN5, CAMKK2, CAPN6, BAK1, CAPN2, BIRC5, CAPN9, CAMKK1, CAPN10, CANX, BCR, BID, BST2, C9orf72, CALCOCO2, BCKDHA, BNIP3, BAG6, BNIP1, BCL2L1, BOK, CAPN12, CAMP, BLK, CAPN14, CAMK4, BRCA1, BRAF, BMF, CAMK2B, CAPNS1, BAIAP2, CAMK1G, BIRC6, BIRC2, CAMK2D, CAPN7, BDNF, CAPN11, BECN1, BRSK1, BAX, C19orf12, CAPN1, CAPN8, BCL2, BNIP3L, BRSK2, CAPNS2, CAPN13, BCL2L11, CAMK2G, CAMK1
Column: txd-11-e1829-s001.pdf-2-BAG3

Genes (58): CLN3, CASP2, CDKN1A, CD38, CDKL4, CDKN2D, CLEC16A, CHEK1, CHMP3, CAT, CISD2, CASP3, CDKL1, CLEC12A, CSHL1, CELF5, CCND1, CDK18, CSF2, COPZ1, CDKL5, CATSPER4, CLTA, CD46, CD4, CLOCK, CASP4, CDK16, COX5A, CISD1, CDK1, CLEC11A, CDK11A, CLTC, CDK17, CLTB, CASP8, CDK13, CHMP4B, CDK2, CHMP4A, CDKN2A, CHMP6, CHUK, CCL2, CHMP4C, CFLAR, CELF3, CELF1, CHMP2B, CDKN1B, CCR2, CEBPB, CHRND, CASP9, CDK5, CAST, CHMP2A
Column: txd-11-e1829-s001.pdf-3-CASP1

Genes (57): DCN, CX3CL1, CSNK1G2, EEF2K, CYBB, CTSV, CXCR4, CSNK2B, E2F2, CTNNB1, EEF1A1, DDIT4, DICER1, CSNK1D, DNM3, DAPK3, DIRAS3, DEPTOR, DNM1, DENND3, EIF2AK2, DAW1, DVL2, DUSP4, CXCL12, DNM1L, DAP, CTSD, DNAJB9, CSNK2A1, DDIT3, DLC1, DAPK1, EGFR, E2F1, CTSL, DRAM2, EIF2AK1, DACT1, EEF1A2, DNPEP, DNM2, EEF2, DES, DAP3, CYB5A, DNAJB1, EDEM1, CTSB, DNAJA3, EI24, CTSE, DRAM1, CSNK2A2, DAPK2, CXCR3, EIF2AK3
Column: txd-11-e1829-s001.pdf-4-CSNK1A1L

Genes (57): EIF2B1, EXOC2, ENG, EXOC6B, EIF2S1, EPHB1, FGR, EPO, EPHA4, EIF4EBP1, EPHA2, EIF4EBP3, EIF4EBP2, FGFR1, EPN2, EXOC8, FAS, EPN3, EPG5, EPHB3, EIF4E1B, EXOC7, EPHA5, FGFR2, FBXL2, ERO1A, EXOC1, EPHA3, EXOC5, EXOC3L1, EPHB2, FBXW7, ERN1, ERBIN, EXOC3, EP300, EXOC3L4, EXOC6, FGFR3, FBXL20, EVA1A, FBXO7, FIS1, EIF4G1, EPAS1, SUPT20H, ERFE, EPN1, ERBB2, ERBB3, EXOC4, ERN2, EIF4G2, EIF4E, FADD, EPM2A, ERBB4
Column: txd-11-e1829-s001.pdf-5-EIF2AK4

Genes (57): GABARAP, HIVEP2, GAPDHS, FKBP8, FN1, GTF2IRD2B, ACKR5, HARBI1, GRID1, GABARAPL1, HCK, GNRH2, HSF1, GPR37, GSK3B, GRB2, GJA4, GRP, HIF1A, GRAMD1B, GAB1, GLIPR2, GFER, HDAC2, GABBR2, FLT3LG, HMGB1, HDAC10, GOLGA2, GHRL, FOXO1, GABARAPL2, FOXO3, HRAS, FUNDC1, RACK1, GRID2, GFAP, GATA4, FKBP1B, GAPDH, GNAI3, HDAC5, FOS, GPR18, HMOX1, GBF1, HDAC7, HIF3A, FLCN, HDAC4, HDAC6, HGS, GOPC, HDAC1, HERC1, GAA
Column: txd-11-e1829-s001.pdf-6-FKBP1A

Genes (58): HSP90AB1, IARS1, IGF1R, KAT6B, INSR, IL17A, KDM4A, KDR, IFNGR1, KAT5, ATG14, HSPA1B, KEAP1, ITGB1, IL11, HSPG2, INS, ITPR2, ITGB4, HSPA8, HSPA1L, KAT7, JUN, ATG13, IKBKE, HUNK, IRS2, IL2, HTR2B, IRS1, RUBCNL, IL24, IDO1, HSPA1A, IRGM, HSPA5, ITPR3, IFNG, KAT8, IL33, KAT6A, ITGA3, IKBKG, IL1B, IL3, INSRR, IL6, IGF1, IRS4, HSPA2, HTT, HSPB8, HSPA6, IKBKB, ITGA6, ICMT, ITPR1, RUBCN
Column: txd-11-e1829-s001.pdf-7-HSP90AA1

Genes (58): LATS2, LYST, KRT73, LACRT, KSR1, KRT84, KLHL13, KRT6B, LPIN1, KIF25, LCK, KLHL24, KRT82, KLHL1, KPNA6, KRT5, KLHL17, KIF5C, KLHL18, LPIN2, LETM1, KRAS, LAMP2, KIF5B, LRBA, LARP1, LEP, MAN2B1, KRT8, KRT81, KLHL2, KRT85, LZTS1, KLHL5, KRT6C, KRT18, KLHL12, KLHL20, LRRK2, KLHL8, MAN2A2, KLHL4, LEPR, LMX1B, KRT75, KRT74, KRT83, KRT72, KRT76, KRT71, LAMP1, LAPTM4B, LRSAM1, KRT6A, KLHL28, MAF1, LAMP3, KRT79
Column: txd-11-e1829-s001.pdf-8-KIAA1524

Genes (58): MARK3, MFN1, MAPK10, MAP2K2, MAP3K7, MARK1, MAP3K14, MTDH, MEFV, MFN2, MELK, MAPK8, MCL1, MAPKAP1, MAPK7, MINK1, MAPK1, MAPT, MAP2K5, MT3, MLST8, MAP4K2, MAPK9, MEGF10, MAPK15, MTM1, MBOAT4, MDM2, MFSD8, MAP2K1, MCOLN1, MAP2K3, MAP2K7, MCOLN3, MAP4K3, MTMR3, MAP3K6, MARK4, MTMR2, MAPK14, MERTK, MITF, MMP10, MAP1LC3C, MAPK3, MAP4K5, MBTPS2, MAPK8IP1, MARK2, MAP1S, MTMR1, MTMR14, MAP4K1, MAP1LC3A, MAP2K4, MID2, MAP1LC3B, MET
Column: txd-11-e1829-s001.pdf-9-MAN2C1

Genes (58): NLRP13, NLRP4, NLRC4, NAPSA, MVB12A, NFKBIA, NFKB1, NFKB2, NLRP7, NLRP12, MYC, NCOA4, NAF1, NFKBIZ, NEU3, NLRP3, NFE2L3, MTOR, NFE2L1, MTMR9, MTRF1L, NLRP14, NLRP1, NAMPT, NOD1, NCF1, NLRP5, NOD2, NLRP6, MYLK, MYD88, NLRP9, NGF, NFE2L2, MX2, NLRX1, NLRP8, NLRC3, MTMR7, NFKBID, MX1, NBEA, NACC1, NBR1, MTMR6, MYL3, MYOCD, NFKBIE, NHLRC1, MYO3A, MYLK3, MTMR8, NDRG1, NKX2-3, NLRC5, NFKBIB, NCKAP1, NCR3
Column: txd-11-e1829-s001.pdf-10-MTMR4

Genes (58): PCGF1, PDPK1, PAK4, PIK3C3, PAK2, NPAS2, PGA3, PI4KB, NPC1, P4HB, NRBP2, NOS3, PIK3C2B, PRKN, PGA4, OSTM1, NUAK2, OPTN, PAK5, PELP1, PAK3, NUPR1, PAK1, NRG3, PDK1, NUAK1, NRG1, PDK4, NPAS3, OPHN1, PA2G4, PEX5L, PDK2, NRBF2, PEX14, OCRL, NR1D1, PIK3CB, PAK6, NTRK2, PEX5, NRAS, PEX1, PEX3, PEA15, PGA5, PAFAH1B2, PIK3CD, NOS2, OPA1, PIK3C2A, PIK3CA, NVL, PGAM5, NRG2, PIK3CG, NQO1, PARP1
Column: txd-11-e1829-s001.pdf-11-NOS1

Genes (58): PPP2R5C, PREX2, PRKAA1, PLCE1, PIP5K1B, PPFIA4, PIM2, PPP4C, POLG, PLCB4, PKN2, PLK2, PIK3R4, PPP2R2A, PPP2R2C, PLA2G4A, PIP5K1A, PPP1CC, PPP1R15A, PPP2R3C, PPP2R5A, PPP2R5E, PIP5K1C, PLCD1, PLCG1, PPP6C, PPP2CA, PIP4K2A, PPP1CA, PNCK, PLEKHF1, PLD1, PIP4K2C, PPP2R2B, PKN3, POC1B, PPP2R5B, POC1A, PPP2R3A, PPP2R1A, PINK1, POLDIP2, PKM, PKN1, PPP2R1B, PPP2R5D, PPP2R2D, PPARG, PLG, PLCH2, PLD2, PIP4K2B, PPP2R3B, PPP2CB, PLCH1, PIK3R2, PREX1, PTPA
Column: txd-11-e1829-s001.pdf-12-PIK3R1

Genes (58): PTEN, PRODH, PRKAB1, RALGAPA2, RALGAPB, RAB7A, RAC3, RAB5C, RALGAPA1, PYCARD, PRKCG, PRNP, PRKAR1A, RAB1A, RABGEF1, PRKCA, PRKDC, RAC1, PSAP, RASIP1, PRKCD, PTPN22, RAB5B, RAB8A, RAB1B, PRR5L, RASD2, QSOX1, RAB12, RAB24, PRKAB2, PRMT3, PRKACA, RAB10, PRKCH, PRKACB, RB1, PRKCE, PRMT1, PRKCI, PRKD1, RALB, RAB5A, RAB9A, RAB33B, RB1CC1, PSEN1, RALA, RAPGEF3, PTK6, PRKCQ, PRR5, PRMT8, PRKCZ, RAB11A, PRKCB, PTGER2, RAF1
Column: txd-11-e1829-s001.pdf-13-PRKAA2

Genes (58): S100A8, ROCK2, SH3GL1, RET, SEC16B, SESN2, RRAGB, SH3GL2, SCOC, RRAGC, RPTOR, RELB, RPS6KA6, RRAGA, RNF7, SCD, RPS6KA1, RGS19, RYR1, SAR1A, SEC24C, RICTOR, RNF5, SEC23A, ROCK1, S1PR3, SGSM2, SESN3, SEC16A, S100A9, RNF152, RRAGD, SEC24D, REL, RHEB, RUNX1, RPS6KA4, RYR2, RGL1, RELA, RIPK4, RIPK1, SEC23B, RPS6KA3, SERPINH1, SGK2, SDHB, RPS6KB2, RPS6KB1, RNASEL, SERPINA1, SESN1, RUNX3, SAR1B, SH3BP4, SBF2, RUBCN, SEC24B
Column: txd-11-e1829-s001.pdf-14-RCAN1

Genes (58): SLC7A5, SIDT1, SLC1A2, SLC36A1, SIK1, SORCS2, SNF8, SMAD2, SIDT2, SIK3, SIM2, SIRT1, SNX30, SLC7A9, SNRK, SLC7A10, SIRT2, SLC7A7, SOS2, SNX1, SIPA1L3, SH3GLB2, SIK2, SHC1, SNX4, SIN3A, SMYD3, SMPD1, SOD2, SMPDL3B, SLC7A6, SLC36A4, SNAI1, SOAT1, SLC3A1, SNAP29, SLC7A8, SNRNP40, SHC4, SHC3, SLC1A7, SNRPE, SLC1A4, SLC33A1, SIRT6, SLC1A6, SHC2, SMAD4, SLC7A11, SLC1A5, SOS1, SLC1A1, SNCA, MTCL2, SIN3B, SLC3A2, SH3GLB1, SOD1
Column: txd-11-e1829-s001.pdf-15-SH3GL3

Genes (58): TAS1R3, SPHK1, TBC1D17, SYNPO2, SRC, SPG7, SRPX, ST13, TBC1D14, STK38, SPATA13, SPNS1, STK36, STXBP1, STXBP3, TBC1D5, STK25, TBC1D9, SPTLC1, TBC1D4, TAB2, STUB1, STAM2, TBC1D16, TBC1D25, STX17, SPP1, STAT1, TCIRG1, TBC1D7, TBC1D10B, TCHP, STK26, STAM, STXBP2, SUPT5H, TACR2, STK11, TBC1D10A, STX7, STK38L, SREBF2, SQSTM1, SPTLC2, TBK1, TBC1D9B, TBC1D10C, SVIP, STIM1, AFG2B, TAB3, STK4, AFG2A, STK24, SUPT20H, TBC1D12, STX8, SPTSSA
Column: txd-11-e1829-s001.pdf-16-SOX2

Genes (58): TGFBRAP1, TICAM2, TPCN1, STING1, TLR4, TOMM7, TLR6, TRAPPC10, TMBIM6, TLR5, TNS2, TRAPPC3, THPO, TLR9, TRAF6, TOP1MT, TNS1, TEP1, TRAF1, TLR3, TNF, TNFAIP2, TFE3, TRAF3, TNIK, TP73, TNS3, TRAF2, TRAPPC2, TRAF4, TLR1, TGFB1, TP53INP1, TRAF5, TICAM1, TIGAR, TM9SF1, TP53, TPCN2, TRAPPC1, TNFSF10, TPTE2, THBS2, TMEM74, TFEB, TM9SF4, TM9SF2, TP53INP2, TM9SF3, TELO2, TMEM59, TLR7, TPR, TNFRSF10B, VMP1, TP63, TOR1B, TRADD
Column: txd-11-e1829-s001.pdf-17-TECPR1

Genes (58): TSG101, UBASH3B, VAMP3, UGT2B17, ULK1, TRIM13, TRAPPC5, USP10, UGT2B10, UBR4, USP33, TRIM22, TRIB3, VDAC1, UGT1A10, USP30, UGT2B28, TSC1, UBE2D3, TRAPPC6B, TSC2, TRAPPC6A, UGT1A9, UGT2A3, UBQLN1, UBE2H, UGT2B7, UGT2B4, VAMP7, UGT2A1, TRIM21, TRAPPC8, USP13, ULK2, TUSC1, TRRAP, TRIM17, UBE2L3, TRIM8, TRIM65, ULK3, UBB, UBE2A, UVRAG, UCP2, VAMP8, TRAPPC9, UBE2N, TUFM, UGT2B15, UGT1A6, UBE2J2, TRIM5, USP19, UBE2D2, VCP, UBC, UGT1A1
Column: txd-11-e1829-s001.pdf-18-TRAPPC4

Genes (45): VPS37A, VPS51, WDR24, VPS13A, VPS37C, VTI1A, YES1, WDFY4, WAC, VTI1B, VPS33B, WDFY3, WIPI2, XPO1, ZFYVE1, VPS37B, VPS39, VPS33A, VPS45, VPS36, ZKSCAN3, VPS16, WDR45B, VDAC3, VPS28, WDR45, VPS13C, WDR3, VPS41, VIM, YME1L1, WDR5, XBP1, ZC3H12A, VMP1, VEGFA, YWHAQ, VPS25, ZBTB24, VPS37D, WDR6, WIPI1, WASHC1, VPS18, WDR5B
Column: txd-11-e1829-s001.pdf-19-VDAC2

Genes (43): HSPA1A, MCL1, HSPB1, HAS2, BLTP2, HERC2, GFPT2, BPTF, HEATR5A, MBOAT4, IL6, MAP2K3, GADD45A, MIB1, ERN1, EEIG1, FOSB, MAK, FOSL1, CXCL8, KDM6B, KLF5, HBEGF, MAFF, JUN, HSPH1, FOXC1, GIMAP7, IER5, TCAF2, KRT80, F3, HES4, FSTL3, LIF, GIMAP8, FIG4, FEM1C, KLF6, FAM76B, UBALD1, GPRC5A, HSPA1B
Column: txd-11-e1829-s001.pdf-22-EPHA2

Genes (45): PPP1R15A, RFX7, TAS2R31, TAS2R10, SESN2, RELB, MYC, SHE, SPHK1, SPRY2, TAS2R19, SLC19A2, SLC35B4, TAS2R20, SERPINE1, RND1, RRP12, SOX17, SBNO1, OLR1, SPAG1, MLF1, RBM38, SERPINH1, SERTAD1, NCAPD2, CIMAP1C, PREPL, SLC20A1, PDLIM3, NR4A1, C2CD4B, MMP19, MSX1, TAS2R14, PTGS2, AFDN, SGMS2, PGM2, RRAD, FAN1, RASL11A, NR4A3, PRKCA, RIPK2
Column: txd-11-e1829-s001.pdf-23-MIR567

Genes (17): ZNF792, USP2, TNFRSF12A, WEE1, ZFP3, TNFAIP3, ZZEF1, TMEM88, TNFAIP6, ZBTB43, TSC22D2, ZNF546, VPS37B, TIPARP, ZC3H12A, ZNHIT2, ZNF69
Column: txd-11-e1829-s001.pdf-24-TAS2R50

Genes (48): ARC, MCEMP1, ARHGEF2, BHLHE22, ACTRT3, ARL14, AGPAT4, LCOR, BACH1, BCL2A1, BCAR1, MEAF6, ANKRD1, EVA1C, RGCC, BAIAP2L1, RUBCNL, RNF207, ARRDC4, ARL17A, BMP2, BAG3, C12orf76, AKAP12, ARL5B, AXIN2, ARID5B, ARG2, C1orf21, INAVA, GRK3, SLF2, BIRC3, ACER2, LDLRAD4, ADRA1A, BATF3, ATF3, ADCY1, AGR2, BTG2, APOBEC3A, AMHR2, C2CD4A, B3GNT5, ADAMTS4, ABTB2, ADAMTS1
Column: txd-11-e1829-s001.pdf-25-Unnamed_0

Genes (50): CCL7, DTNA, DUSP8, CSF3, CCL3L1, CCL4L1, MCUB, S1PR3, CMKLR1, CCL8, CALCA, CD83, CNTLN, CRCT1, CCR7, CCL20, CDC42EP1, CLDND2, DNAJB4, CRIP1, DNAJB1, CCDC9, CD274, DUSP2, LPAR2, CCNT1, NOCT, MB21D2, CCN1, C3orf52, CCL3, CDKN1A, CCL2, CLCF1, CD59, DUSP5, DNAJA4, CHORDC1, DUSP6, C2CD4B, CDC42EP3, GPR183, DNAH5, CD44, GFOD1, DHDH, CXCL1, CCL3L3, ZBED8, CAPZA3
Column: txd-11-e1829-s001.pdf-25-Unnamed_2

Genes (49): ELF4, ENTPD7, FOSB, FAM174B, ELOVL7, EGLN1, FPR1, GEM, TCAF2, GDF15, FAM131A, EGR1, ETV7, ERN1, FANCL, EMP1, LGALS3, GBP1, UBALD1, GADD45A, EDNRA, FAM43B, FPGT, FABP5, FGFR1, FOSL1, FOXC1, RIPOR3, FILIP1L, GCNT3, ADGRE2, EEIG1, EPCAM, EGR3, EPB41L5, FIGN, FAM110C, FGF19, FCAMR, GABPB1, FRMD6, FSTL3, F3, EHD4, G0S2, FLNC, EEPD1, EPHA2, FJX1
Column: txd-11-e1829-s001.pdf-25-Unnamed_4

Genes (51): GJA1, IL27RA, HTT, HAVCR2, HIVEP1, HAND2, IL7R, GPR34, IL1RN, HBEGF, IL18RAP, HSPB1, TAMALIN, GPRC5A, GNA15, ADGRG1, IL1B, HSPH1, HSPA4L, GIMAP2, HDC, IRAK3, HSP90AB1, CXCL8, IFFO2, GZMB, IL10, HSPB8, HSPA1A, ICAM1, INHBA, HIVEP3, IER5, HSPA1B, HFE, ICOSLG, GJA4, IL36R, IGF2BP3, HSPA1L, IER3, HES4, ID3, HAS2, IL6, GIMAP7, HAPLN3, H4C2, IER5L, HEATR5A, IRF1
Column: txd-11-e1829-s001.pdf-26-GFPT2

Genes (36): KLHL21, DNAAF1, KRT19, KLF6, JUNB, KDM6B, URB2, KLF5, ITGA2, KCNT2, KLHL15, LHX2, NEURL3, ISG20, LAMC2, MAFF, MIDN, KCNK1, MBOAT4, MCL1, KCNS3, LHFPL2, ITGAX, ZC3H13, ITLN2, MAK, KLF10, LRRC32, MAP1LC3B, MDM2, ITGB3, MAP3K8, MAP3K14, JUN, LIF, KRT80
Column: txd-11-e1829-s001.pdf-26-IRF8

Genes (45): AFDN, MTHFD2, ODC1, NR4A1, NPC1, MPPED2, NOLC1, P2RX7, CIMAP1C, OASL, MMP7, C2CD4B, PDGFA, PFKFB3, PGM2, NOS3, MYC, OLR1, PDE4D, MMP10, PANX1, PHLDB1, PDLIM3, NR4A3, PCK1, NR0B2, NUAK2, MMP3, MUC1, NPTX2, MLF1, MMP19, MPZL3, MSX1, PDE7B, MSC, NOD2, PHACTR1, OSR1, OXCT2, PDXK, MX2, MMP9, PDZK1IP1, NFKBIE
Column: txd-11-e1829-s001.pdf-26-MIR21

Genes (52): RGS2, RNASE7, S100A12, RRAD, RGS16, RNF152, PPP4R4, RAB38, RASL11A, REM1, ARK2C, PLAU, PTGER2, RELB, RCE1, PIGA, RHOF, PIM3, PRSS22, RRP12, RIPK4, PKHD1L1, SALL2, RNF213, REL, PTPRE, S100A8, RIMS3, RNF19B, PPIL6, RBM38, RIN1, RASD1, SARM1, PPP1R15A, SBNO2, RFX7, RFX2, PLAUR, PPM1L, RND1, RALGDS, RGS7BP, PVR, RAB30, SALL4, RNASE2, PTX3, PLCXD1, PTGS2, PLCXD3, PIM1
Column: txd-11-e1829-s001.pdf-27-PHYHIPL

Genes (52): TACSTD2, TEC, TAS2R31, SPSB1, SMAD6, SLC7A1, SERPINH1, TNF, TMEM51, EPCAM, SMOX, SFN, SLC1A1, TMEM88, THBS1, SLC1A3, SHE, SLC2A3, SNAI2, TDRD6, SLCO4A1, SLC8A2, SGMS2, SPATA2L, SOX17, TEAD4, SPATA13, SIGLEC1, TFF1, SRSF12, SLC35B4, TMEM171, SOX8, SOX9, TIPARP, SLC25A27, SLC2A14, SLC41A1, SLC25A33, SLC20A1, SLAMF1, SERPINB9, SPHK1, SOX7, SOX4, UBASH3B, SOX18, SOCS1, STX11, SERPINE1, STOX2, SLC19A2
Column: txd-11-e1829-s001.pdf-27-SERPINB8

Genes (39): TTC22, TNFRSF10D, WIPF3, ZHX3, TRIP10, ZNF446, TUBB3, TRIM31, USP2, ZNF827, ZNF165, ZNF415, ZBTB21, ZNF460, TPRG1, TNFSF9, ZNF792, USP54, ZNF605, TTLL4, ZFHX4, TNFRSF12A, ZC3H12A, URB2, TNIK, TNIP3, ZNF367, VCAN, ZNF573, WEE1, ZNF439, ZFP36, ZNF423, TUBB6, VEGFC, ZNF606, VPS37B, UBC, UBE4B
Column: txd-11-e1829-s001.pdf-27-TNFAIP3

Genes (19): EPHA2, HSPA1B, ERN1, BAG3, CCL2, DNAJB1, SPHK1, JUN, MCL1, ZC3H12A, MBOAT4, PPP1R15A, CDKN1A, VPS37B, HSPA1A, IL6, RELB, MYC, SERPINH1
Column: txd-11-e1829-s001.pdf-28-Unnamed_0

Genes (10): JUN, PPP1R15A, MCL1, MYC, ERN1, DNAJB1, IL6, HSPA1B, BAG3, HSPA1A
Column: txd-11-e1829-s001.pdf-29-Unnamed_0

Genes (11): MYC, HSPA1A, IL6, HSPA1B, BAG3, ERN1, JUN, DNAJB1, MCL1, PPP1R15A, MAP1LC3A
Column: txd-11-e1829-s001.pdf-30-Unnamed_0

Genes (6): JUN, PPP1R15A, DNAJB1, ERN1, IL6, HSPA1A
Column: txd-11-e1829-s001.pdf-40-DNAJB1

Genes (6): DNAJB1, HSPA1A, IL6, JUN, HSPA1B, PPP1R15A
Column: txd-11-e1829-s001.pdf-42-IL6

Genes (5): ERN1, IL6, PPP1R15A, HSPA1A, JUN
Column: txd-11-e1829-s001.pdf-43-IL6

Paper: PMC12208648
